Source: Rummagene, which extracts columns of genes from supplementary tables. Genes are given as human symbols even where the study used another organism, and not in the table's order.

Genes (5): MET, HGF, ERBB2, MMP9, VEGFA
Column: cancers-13-04094.nxml--Molecular_Target
Caption: The main features of the enrolled trials are detailed in **Table 2**  Patient characteristics of the included studies (overall cohorts)VEGFR-2METHER-2HGFVEGFmTORMMP9

Paper: PMC8392056
